Paper: PMC11026731
Gene lists read by software from the paper's tables and supplementary files (Rummagene). Names were converted to human gene symbols, whatever the organism studied; row order is not kept.

Column: mmc1.xls-PDL-Fib_markergenes-Unnamed_0
Genes (767): ABCA10 ABCA6 ABCC4 ABCC9 ABI3BP ACAN ACKR3 ACSL1 ACSL4 ACTA2 ACTN1 ACTN4 ADAM12 ADAM19 ADAM33 ADAMTS1 ADAMTS12 ADAMTS18 ADAMTS2 ADAMTS3 ADAMTS5 ADAMTSL1 ADAMTSL3 ADCYAP1R1 ADGRD1 ADGRG2 ADH1B ADM AFF3 AHR AIF1L AKR1B1 AKR1C1 ALCAM ALDH1A1 ALDH1A3 ALDH2 ALPL ANGPT1 ANGPTL1 ANKRD29 ANOS1 ANXA4 AOX1 APCDD1 APLP1 APOD APOE AQP1 ARHGAP20 ARHGAP28 ARHGEF26 ARL4C ARSB ASPN ATF3 ATP5PO AXIN2 B2M BARX1 BCHE BCL11B BCL2 BCL2A1 BDKRB2 BGN BHLHE41 BIN1 BLVRA BMAL2 BMP2 BMP5 BMP7 BPGM BSG BST1 BST2 BTG3 C11orf96 C12orf75 C14orf132 C1QTNF6 C1orf21 C1orf54 C3 CAB39L CADM1 CADM3 CALCRL CAPN6 CARNMT1 CAV1 CAV2 CCBE1 CCDC146 CCDC80 CCL2 CCN5 CCR1 CD248 CD34 CD37 CD44 CD55 CD79A CD81 CD82 CDH11 CDK6 CDKN1C CDKN2B CDON CEBPB CELF2 CEMIP2 CEP135 CERCAM CFAP69 CFD CFH CGAS CHEK1 CHI3L2 CHL1 CHN1 CHP1 CHRDL1 CHRDL2 CHRNA9 CHST15 CHST2 CHSY3 CILP2 CISD1 CKB CLDN11 CLEC11A CLEC3B CLIC2 CMTM4 CNTFR CNTN1 CNTN3 COBLL1 COL11A1 COL12A1 COL14A1 COL15A1 COL16A1 COL1A1 COL1A2 COL27A1 COL3A1 COL4A1 COL4A2 COL5A1 COL5A2 COL5A3 COL6A2 COL6A6 COL7A1 COL8A1 COL8A2 COLEC12 COLGALT2 CORO1C COX5A CP CPE CPM CPXM1 CRADD CREB3L1 CRISPLD1 CRTAC1 CRYBG1 CRYBG3 CRYL1 CSF1 CSF3R CSGALNACT1 CST3 CTBP1 CTHRC1 CTSC CX3CL1 CXCL1 CXCL13 CXCL14 CXCL3 CXCL5 CXCL6 CXCL8 CXCR4 CYBRD1 CYGB CYP1B1 CYP7B1 DAAM1 DBN1 DCHS1 DCUN1D5 DDAH2 DDX3Y DHCR24 DHRS3 DIO2 DIXDC1 DKK2 DLX5 DMD DNAJC4 DOCK11 DOK5 DPP7 DPT DSEL DSG2 DTX4 DUOX1 DUSP14 DUSP6 DYRK2 DYRK3 EAF1 ECHDC2 ECM1 ECRG4 EDIL3 EDNRA EDNRB EFHD2 EGFL6 EGR3 EIF2B2 ELK1 ELL2 ELN ELOVL2 EML1 EML4 EMP1 EMP3 ENC1 ENPEP ENPP2 EPAS1 EPHA2 EPHA4 EPHA7 EPHB6 EPHX1 EPSTI1 ETV1 EVA1A F2R F2RL2 F3 FAIM2 FAM107A FAM167A FAM20A FAP FAT3 FBLIM1 FBLN1 FCMR FDCSP FGD4 FGD5 FGF10 FGF18 FGFR3 FGFRL1 FGL2 FHL1 FHOD3 FIBIN FKBP5 FMNL3 FMO3 FMOD FNDC5 FOSL2 FOXQ1 FRZB FSCN1 FTH1 FUCA1 FXYD6 FZD2 FZD3 FZD4 GADD45A GALNT1 GALNT14 GALNT16 GALNT5 GAS1 GAS6 GAS7 GASK1A GASK1B GBP5 GDE1 GDF10 GFRA1 GGT5 GIGYF1 GLCCI1 GMFG GNAI1 GNB2 GNG5B GPC1 GPC3 GPM6B GPR137 GPR176 GPX4 GPX7 GREM1 GREM2 GRIN2D GRINA GRK5 GSN GUCY1A1 GUCY1B1 HAPLN1 HAT1 HES1 HEXB HIC1 HIF1A HLA-DQA1 HLA-DRA HLA-DRB1 HLA-DRB5 HLA-F HLF HMGN2 HS3ST3B1 HSPB1 HTRA3 HUNK ICAM1 ICMT ID2 ID4 IGF2 IGFBP5 IGFBP6 IGSF10 IKBIP IL11RA IL16 IL17D IL18BP IL1B IL1R1 IL1RN IL24 IL33 IL6 IL7R INHBA INSC IRAG1 IRF1 IRS1 ISM1 ITGA8 ITGB2 ITGBL1 ITIH5 ITM2A JAG1 KAZALD1 KCNJ12 KCNJ15 KDELR3 KIAA1217 KIF26B KIF4A KLF10 KLF9 KLHL13 KLHL5 LAMB1 LAMB3 LAPTM5 LAYN LDLR LEPR LGR4 LGR5 LIMCH1 LOXL2 LRBA LRP5 LRRC15 LRRK2 LRRN3 LRRN4CL LSAMP LSP1 LTBP3 LVRN LYNX1 MAF MAGED1 MAGI3 MAMDC2 MAN1A1 MAP1LC3A MAP7 MARCKSL1 MASP1 MBP MCC MCL1 MDK MEDAG MFAP2 MFAP4 MFAP5 MGP MGST1 MICAL2 MID1 MIPOL1 MKNK2 MKX MME MMP13 MMP14 MMP16 MMP19 MN1 MOCOS MOXD1 MPPED2 MSANTD3 MSX2 MTHFD2 MTOR MYCBP2 MYL9 MYLK MYO10 MZB1 NAALAD2 NAV3 NBL1 NCAM1 NCOA1 NDFIP2 NDNF NDRG1 NDRG4 NEBL NELL2 NFIA NFIB NFIX NGFR NIBAN1 NIPAL2 NLGN1 NME1 NOTCH3 NPDC1 NR1D1 NR2F2 NRCAM NRP1 NRP2 NSG1 NTM NTN1 NTRK2 NXPH3 OAF OGN OLFM2 OLFML2A OLFML2B OMD OR2I1 OSMR OSR1 OSTC P3H3 P4HA3 PAG1 PALLD PALM PALMD PAMR1 PAPLN PAPSS2 PAWR PAX9 PBX1 PCDH7 PCOLCE PCOLCE2 PDE7B PDGFD PDLIM3 PDLIM7 PDPN PDZRN4 PEG10 PELI2 PER3 PFKFB3 PGM2L1 PHEX PHGDH PHLDA1 PHPT1 PI15 PI16 PID1 PIEZO2 PIK3IP1 PITX1 PKDCC PLA2G2A PLAAT3 PLAC9 PLAGL1 PLAU PLD3 PLEC PLEK PLEKHA5 PLOD2 PLP1 PLPP3 PLXDC1 PLXNC1 PMAIP1 PMEPA1 PODN POLR2J POSTN PPA1 PPARGC1A PPL PPM1H PRDM1 PRELP PREX2 PRG4 PRSS12 PRSS35 PSD3 PSMD14 PTBP3 PTGDS PTGIS PTGS1 PTGS2 PTMS PTN PTPRE PTPRF PTS PVR PXDN RAB13 RAB27A RAB29 RAB31 RAB3IL1 RABAC1 RAI14 RALY RARB RASSF2 RBP1 RCAN2 RCN1 RECK REX1BD RGCC RGS3 RHOBTB1 RHOQ RIN2 RND3 RNF112 RNF144A RPL18 RPL18A RPL28 RPS28 RPS4Y1 RSPO3 RUNX2 RXYLT1 S100A6 S100A9 S1PR1 SAA1 SAMD5 SAMHD1 SAT1 SATB2 SCARA5 SCARF2 SCRN1 SDC1 SDC3 SDF4 SDK1 SELENOP SELL SEMA3B SEMA3D SEMA5A SERINC5 SERPINE1 SERPINE2 SERPING1 SERTAD2 SEZ6L2 SFRP1 SFRP2 SFRP4 SGCG SGK1 SH3GLB2 SH3PXD2A SIRPA SIX2 SLAMF8 SLC19A3 SLC1A3 SLC25A5 SLC29A1 SLC31A1 SLC38A1 SLC39A14 SLC39A8 SLC40A1 SLC43A2 SLC75A1 SLC7A5 SLC9D1 SLIT3 SLITRK5 SLITRK6 SLPI SMCO4 SMOC2 SNAI2 SNCAIP SOD2 SOD3 SORBS3 SOX15 SP5 SP9 SPARC SPARCL1 SPHK1 SPRY1 SPTBN1 SQOR SREBF1 SRGAP3 SRPX SRPX2 SSC5D ST3GAL5 STAMBPL1 STARD4 STAT2 STEAP1 STEAP2 STK17B SULF1 SUSD2 SUSD6 SVIL SYBU SYNE1 TAF13 TAFA5 TAGLN TAP2 TCIM TENM2 TENM4 TF TFAP2B TGFB1 TGFB2 TGFBI TGFBR3 THBS1 THBS4 TIMP3 TLE5 TLL1 TMEFF2 TMEM101 TMEM132C TMEM158 TMEM255A TMEM59L TMEM64 TNFAIP2 TNFAIP6 TNFRSF10B TNFRSF11B TNFRSF21 TNFSF10 TNFSF11 TNIP3 TNS1 TNS3 TNXB TPPP3 TPSB2 TRHDE TRIB1 TRIP10 TSHZ2 TSPAN11 TSPAN4 TSPAN8 TTL TXNIP TYROBP UNC5B UPF1 USP53 VCAN VEGFD VIT VSIR VSTM4 WARS1 WAS WEE1 WFDC1 WIF1 WIPI1 WNT11 WNT2 WNT2B WNT5A WWC1 XG XPOT ZBTB16 ZFY ZMAT3 ZNF423 ZNF469 ZNF704 ZNRF2

Column: mmc1.xls-PDL-Fib_markergenes-gene
Genes (828): ABCA10 ABCA6 ABCA8 ABCC4 ABCC9 ABI3BP ABLIM1 ACAN ACKR3 ACSL1 ACSL4 ACTA2 ACTN1 ACTN4 ADAM12 ADAM19 ADAM33 ADAMTS1 ADAMTS12 ADAMTS18 ADAMTS2 ADAMTS3 ADAMTS5 ADAMTS9 ADAMTSL1 ADAMTSL3 ADCYAP1R1 ADGRD1 ADGRG2 ADH1B ADM AFF3 AHR AIF1L AKR1B1 AKR1C1 ALCAM ALDH1A1 ALDH1A3 ALDH2 ALPL ANGPT1 ANGPTL1 ANK2 ANKRD29 ANOS1 ANXA4 AOX1 APCDD1 APLP1 APOD APOE AQP1 ARHGAP20 ARHGAP28 ARHGEF26 ARL2 ARL4C ARSB ASPN ATF3 ATP5PO AXIN2 B2M BARX1 BCAT1 BCHE BCL11B BCL2 BCL2A1 BDKRB2 BGN BHLHE41 BIN1 BLVRA BMAL2 BMP2 BMP5 BMP7 BPGM BSG BST1 BST2 BTG3 C11orf96 C12orf75 C14orf132 C1QTNF6 C1QTNF7 C1orf21 C1orf54 C3 CA12 CAB39L CADM1 CADM3 CALCRL CAPN6 CARNMT1 CAV1 CAV2 CCBE1 CCDC146 CCDC80 CCL2 CCN4 CCN5 CCR1 CD248 CD34 CD37 CD44 CD55 CD79A CD81 CD82 CDH11 CDK6 CDKN1C CDKN2B CDON CEBPB CELF2 CEMIP2 CEP135 CERCAM CFAP69 CFD CFH CGAS CHEK1 CHI3L2 CHL1 CHN1 CHP1 CHRDL1 CHRDL2 CHRNA9 CHST15 CHST2 CHSY3 CILP CILP2 CISD1 CKB CLDN11 CLEC11A CLEC3B CLIC2 CLU CMTM4 CNTFR CNTN1 CNTN3 COBLL1 COL11A1 COL12A1 COL14A1 COL15A1 COL16A1 COL1A1 COL1A2 COL27A1 COL3A1 COL4A1 COL4A2 COL5A1 COL5A2 COL5A3 COL6A2 COL6A6 COL7A1 COL8A1 COL8A2 COLEC12 COLGALT2 COMP CORO1C COX5A CP CPE CPM CPXM1 CRADD CREB3L1 CREB5 CRIP2 CRISPLD1 CRTAC1 CRYBG1 CRYBG3 CRYL1 CSF1 CSF3R CSGALNACT1 CST3 CTBP1 CTHRC1 CTSC CX3CL1 CXCL1 CXCL13 CXCL14 CXCL2 CXCL3 CXCL5 CXCL6 CXCL8 CXCR4 CYBRD1 CYGB CYP1B1 CYP7B1 DAAM1 DBN1 DCHS1 DCUN1D5 DDAH2 DDX3Y DHCR24 DHRS3 DIAPH2 DIO2 DIXDC1 DKK2 DLX5 DMD DNAJC4 DOCK11 DOK5 DPP7 DPT DSEL DSG2 DTX4 DUOX1 DUSP14 DUSP6 DYRK2 DYRK3 EAF1 ECHDC2 ECM1 ECRG4 EDIL3 EDNRA EDNRB EFHD2 EGFL6 EGR3 EIF2B2 ELK1 ELL2 ELN ELOVL2 EML1 EML4 EMP1 EMP3 ENC1 ENPEP ENPP2 EPAS1 EPHA2 EPHA4 EPHA7 EPHB6 EPHX1 EPSTI1 ETV1 EVA1A F2R F2RL2 F3 FAIM2 FAM107A FAM117A FAM167A FAM20A FAP FAT3 FAXDC2 FBLIM1 FBLN1 FCMR FDCSP FGD4 FGD5 FGF10 FGF18 FGFR3 FGFRL1 FGL2 FHL1 FHOD3 FIBIN FKBP5 FMNL3 FMO3 FMOD FNDC5 FOSL2 FOXC1 FOXQ1 FRZB FSCN1 FST FTH1 FUCA1 FXYD6 FZD2 FZD3 FZD4 GADD45A GALNT1 GALNT14 GALNT16 GALNT5 GAS1 GAS6 GAS7 GASK1A GASK1B GBP5 GDE1 GDF10 GFRA1 GGT5 GIGYF1 GLCCI1 GLIS3 GMFG GNAI1 GNB2 GNG5B GPC1 GPC3 GPM6B GPR137 GPR176 GPX3 GPX4 GPX7 GREM1 GREM2 GRIN2D GRINA GRK5 GSN GSTM5 GUCY1A1 GUCY1B1 HAPLN1 HAT1 HES1 HEXB HIC1 HIF1A HLA-DQA1 HLA-DRA HLA-DRB1 HLA-DRB5 HLA-F HLF HMGN2 HS3ST3B1 HSD11B1 HSPB1 HSPB8 HTRA3 HUNK ICAM1 ICMT ID2 ID4 IGF2 IGFBP2 IGFBP3 IGFBP5 IGFBP6 IGSF10 IKBIP IL11RA IL16 IL17D IL17RD IL18BP IL1B IL1R1 IL1RN IL24 IL33 IL6 IL7R INHBA INSC IRAG1 IRF1 IRS1 ISM1 ITGA8 ITGB2 ITGBL1 ITIH5 ITM2A JAG1 KAZALD1 KCNJ12 KCNJ15 KDELR3 KIAA1217 KIF26B KIF4A KLF10 KLF9 KLHL13 KLHL5 KYNU LAMB1 LAMB3 LAP3 LAPTM5 LAYN LBP LDLR LEF1 LEPR LGR4 LGR5 LIMCH1 LOXL2 LPL LRBA LRP5 LRRC15 LRRK2 LRRN3 LRRN4CL LSAMP LSP1 LTBP3 LTBP4 LVRN LY75 LYNX1 LYPLA1 MAB21L2 MAF MAFB MAGED1 MAGI3 MAMDC2 MAN1A1 MAP1LC3A MAP3K5 MAP7 MARCKSL1 MASP1 MBP MCC MCL1 MDK MEDAG MEGF10 MFAP2 MFAP4 MFAP5 MGP MGST1 MICAL2 MID1 MIPOL1 MKNK2 MKX MME MMP11 MMP13 MMP14 MMP16 MMP19 MN1 MOCOS MOXD1 MPPED2 MSANTD3 MSX2 MTHFD2 MTOR MYCBP2 MYL9 MYLK MYO10 MZB1 NAALAD2 NAV3 NBL1 NCAM1 NCOA1 NDFIP2 NDNF NDRG1 NDRG4 NEBL NELL1 NELL2 NFIA NFIB NFIX NGFR NIBAN1 NIPAL2 NLGN1 NME1 NOTCH3 NOVA1 NPDC1 NR1D1 NR2F2 NRCAM NRP1 NRP2 NSG1 NT5E NTM NTN1 NTN4 NTRK2 NXPH3 OAF OGN OLFM1 OLFM2 OLFML2A OLFML2B OMD OR2I1 OSMR OSR1 OSR2 OSTC P3H3 P4HA3 PAG1 PALLD PALM PALMD PAMR1 PAPLN PAPSS2 PAWR PAX9 PBX1 PCDH7 PCOLCE PCOLCE2 PDE7B PDGFD PDLIM3 PDLIM7 PDPN PDZRN4 PEG10 PELI2 PER3 PFKFB3 PGM2L1 PHEX PHGDH PHLDA1 PHPT1 PI15 PI16 PID1 PIEZO2 PIK3IP1 PITX1 PKDCC PLA2G2A PLAAT3 PLAC9 PLAGL1 PLAU PLD3 PLEC PLEK PLEKHA5 PLK2 PLOD2 PLP1 PLPP3 PLXDC1 PLXNC1 PMAIP1 PMEPA1 PODN POLR2J POSTN PPA1 PPARGC1A PPL PPM1H PRDM1 PRELP PREX2 PRG4 PROS1 PRSS12 PRSS35 PSD3 PSMD14 PTBP3 PTGDS PTGER3 PTGIS PTGS1 PTGS2 PTMS PTN PTPRE PTPRF PTS PVR PXDN RAB13 RAB27A RAB29 RAB31 RAB3IL1 RABAC1 RAI14 RALY RAMP2 RARB RASSF2 RBP1 RCAN2 RCN1 RECK REX1BD RGCC RGS3 RHOBTB1 RHOQ RIN2 RND3 RNF112 RNF144A RPL18 RPL18A RPL28 RPS28 RPS4Y1 RSPO3 RUNX2 RXYLT1 S100A6 S100A9 S1PR1 SAA1 SAMD5 SAMHD1 SAT1 SATB2 SCARA3 SCARA5 SCARF2 SCRN1 SDC1 SDC3 SDF4 SDK1 SELENOP SELL SEMA3B SEMA3D SEMA5A SERINC5 SERPINE1 SERPINE2 SERPING1 SERTAD2 SEZ6L2 SFRP1 SFRP2 SFRP4 SGCG SGIP1 SGK1 SH3GLB2 SH3PXD2A SIRPA SIX2 SLAMF8 SLC17A5 SLC19A3 SLC1A3 SLC25A5 SLC29A1 SLC31A1 SLC38A1 SLC39A14 SLC39A8 SLC40A1 SLC43A2 SLC75A1 SLC7A5 SLC9D1 SLIT3 SLITRK5 SLITRK6 SLPI SMCO4 SMOC2 SNAI2 SNCAIP SNTB1 SOD2 SOD3 SORBS3 SOX15 SP5 SP9 SPARC SPARCL1 SPHK1 SPRY1 SPTBN1 SQOR SREBF1 SRGAP3 SRPX SRPX2 SSC5D ST3GAL5 ST8SIA1 STAMBPL1 STARD13 STARD4 STAT2 STEAP1 STEAP2 STK17B SULF1 SUSD2 SUSD6 SVIL SYBU SYNE1 SYNJ2 TAF13 TAFA5 TAGLN TAP2 TCIM TENM2 TENM4 TF TFAP2B TGFB1 TGFB2 TGFBI TGFBR3 THBS1 THBS4 TIMP3 TLE5 TLL1 TMEFF2 TMEM101 TMEM132C TMEM158 TMEM255A TMEM59L TMEM64 TNFAIP2 TNFAIP6 TNFRSF10B TNFRSF11B TNFRSF12A TNFRSF21 TNFSF10 TNFSF11 TNIP3 TNS1 TNS3 TNXB TPPP3 TPSB2 TRHDE TRIB1 TRIL TRIOBP TRIP10 TSHZ2 TSPAN11 TSPAN4 TSPAN8 TTL TXNIP TYROBP UNC5B UPF1 USP53 VCAN VEGFD VIT VSIR VSTM4 WARS1 WAS WEE1 WFDC1 WIF1 WIPI1 WNT11 WNT2 WNT2B WNT5A WWC1 XG XPOT ZBTB16 ZFY ZMAT3 ZNF423 ZNF469 ZNF704 ZNRF2
